Paper: PMC12046374
Gene lists read by software from the paper's tables and supplementary files (Rummagene). Names were converted to human gene symbols, whatever the organism studied; row order is not kept.

Column: mmr-32-01-13540.nxml-Table_I-Gene_name
Genes (15): C11orf97, DNAAF1, DNASE1L3, ENO4, GZMM, HAO2, HLA-G, MCCD1, SAPCD1, SLC24A5, SLC35G5, TAGLN3, TGFB2, VPREB3, WNT9B

Column: mmr-32-01-13540.nxml-Table_II-Gene_name
Genes (7): BBC3, BIRC3, CTSS, DDIT3, DRAM1, GADD45B, HRK
